Paper: PMC12034156
Source: Rummagene, which extracts columns of genes from supplementary tables. Genes are given as human symbols even where the study used another organism, and not in the table's order.

Column: CAM4-14-e70674.nxml-TABLE_5-Gene_name
Genes (11): AURKA, BUB1B, CCNB1, CDK1, EGFR, FN1, IL1B, IL6, NDC80, PLK1, STAT1

Column: CAM4-14-e70674.nxml-TABLE_6-Gene_symbol
Genes (13): AURKA, BUB1B, CCNB1, CDK1, CXCL10, EGFR, FN1, IL1B, IL6, NDC80, PLCG2, PLK1, STAT1

Column: CAM4-14-e70674.nxml-TABLE_7-TFs
Genes (6): E2F1, E2F3, NFKB1, RELA, STAT1, TP53
